Gene lists read by software from the paper's tables and supplementary files (Rummagene). Names were converted to human gene symbols, whatever the organism studied; row order is not kept.

Genes (17): HIF1A CYP1A1 VEGFA B2M RPS5 GAPDH AHR HPRT1 HSP90AA1 NOS3 AIP ARNT2 EDN1 CYP1B1 ARNT GUSB CYP1A2
Column: pone.0057973.s003.docx-0-Gene
Caption: for reference genes and genes of interest including their optimum temperature are listed in **Table S2**  primer sequences and annealing temperatures used for quantitative PCR. B2M = β-2-Microglobulin, GAPDH = Glyceraldehyde-3-phosphatedehydrogenase, GUSB = beta-glucuronidase precursor, HNRPH = Heterogeneous nuclear ribonucleoprotein H, HPRT = hypoxanthine-guanine phosphoribosyltransferase, RPS5 = Ribosomal protein S5, AHR = aryl hydrocarbon receptor, AIP = aryl hydrocarbon receptor interacting protein, ARNT = aryl hydrocarbon receptor nuclear translocator, CYP1A1 = cytochrome P450, family 1, subfamily A, polypeptide 1, CYP1A2 = cytochrome P450, family 1, subfamily A, polypeptide 2, CYP1B1 = cytochrome P450, family 1, subfamily B, polypeptide 1, EDN1 = Endothelin-1, HIF1A = Hypoxia-inducible factor 1 alpha, HSP90AA1 = heat shock protein 90kDa alpha (cytosolic), class A member 1, NOS3 = nitric oxide synthase, endothelial, VEGFA = Vascular endothelial growth factor α(DOCX)  Click here for additional data file

Genes (12): ARNT2 HIF1A EDN1 AIP NOS3 VEGFA CYP1A1 CYP1B1 AHR ARNT CYP1A2 HSP90AA1
Column: pone.0057973.s007.docx-0-Unnamed_0
Caption: 12 target genes were compared between IHPSS and controls and between EHPSS and controls (**Table S6**)  Comparison of mRNA expression resulting from the microarray of genes of the AHR pathway. Relative mRNA expression of genes of the AHR pathway detected in microarray. Iw = Irish wolfhound, IHPSS = intrahepatic portosystemic shunt, EHPSS = extrahepatic portosystemic shunt.(DOCX)  Click here for additional data file

Genes (9): EDN1 NOS3 VEGFA HSP90AA1 HIF1A AIP ARNT CYP1B1 AHR
Column: pone.0057973.s002.docx-0-Gene
Caption: an ABI 9700 Thermal Cycler (Applied Biosystems, Foster City, CA). Primers are listed in **Table S1**  primer sequences and annealing temperatures genomic DNA PCR. (DOCX)  Click here for additional data file

Paper: PMC3589449
